Gene lists read by software from the paper's tables and supplementary files (Rummagene). Names were converted to human gene symbols, whatever the organism studied; row order is not kept.

Genes (684): FOXM1 FILIP1L CHD9 GALK1 ERP44 LRRN3 FBP1 FAM204A IPO5 GON4L DCAF13 ELK1 CDKN1C FABP5 HOPX FUBP3 ERAL1 FRAT2 KIR2DL3 GTPBP2 CREBRF HPS5 GSTM3 FKBP5 NDRG2 GBF1 DGCR2 DCUN1D1 ITPR2 DOCK2 FAM199X MAP4K1 DDX3X FLNB EFCAB14 EIF4A2 CYP51A1 DIS3L GPSM2 ELOA FST DAZAP2 LILRB2 DHRS7 FOSL2 GFOD2 CCDC152 LHPP CTBP2 EEF1D EPHX1 ENOPH1 ENSA DNMT1 ELMOD3 ESF1 FMNL2 ETV6 DPP7 DSTN DDIT4 DTL GPX3 EPHX2 RNF214 FADS2 CYFIP1 FASN CREB3L2 ENTPD5 HMGN3 DNAJC3 EMG1 CYLD ELOB CDK2AP1 FUS VMAC CLIP3 GNPDA1 TBC1D22A GABARAP NPC2 GNAQ DUSP14 GDAP1 GDI1 FANCD2 NDUFA10 DNAJB1 GLCE DGKH IRF7 DPF2 DYRK2 IL10RA DDX11 CHMP2A DUS2 FAM184B GCLC EEF1AKMT3 HCAR3 ESR2 LPAR6 FCRL1 EXTL3 DIP2A DUSP6 DYNC2H1 CLIC1 DCPS ITGA6 ELP3 GNA11 EPHB6 ESYT2 EIF3L ELK3 EXOC4 FSD1L ELL3 FYB1 EFHD2 ELP2 GPD2 FCMR FNDC7 EFNA1 EIF2B3 FOS EIF2S1 DTX2 ID1 GTSE1 DTD2 CAMSAP2 CROT DHFR CLU EIF3K GNG2 EDEM1 DNAJC6 IL2RA DTD1 PDGFRB ERN1 DOCK7 DNAJC28 ESCO2 FARSA DUSP12 HSH2D CYB5B CRTAP CTPS2 DHRSX CYP4V2 FAM120C DUSP22 EIF4E3 GAL3ST4 EXOC6 EPM2AIP1 DCTN2 DDX1 CUX1 FAM114A2 ENY2 EAF2 GNAL CX3CR1 DTX3L E2F5 DUSP3 EIF4E CYTH1 PRRC2A ELP5 FOSB EVC2 ERCC6 DNAJC15 GCA FZD6 GADD45A FAM221A ESYT1 FMNL1 EDRF1 FAM13B GINS4 ELL2 EFHC1 HAUS6 FGD3 HS3ST3B1 FAM241A DBNDD2 DNAJC17 COQ7 RASA1 HFE HBA2 GORASP2 NCDN CCDC28B DCTN5 HIC2 CYTIP EEF1E1 JAKMIP3 GGT1 SAP30BP DYNLRB1 FRMD5 DERL3 CTDSPL2 DALRD3 ZBED11 DYNLT3 FHIT EPN1 DGLUCY DZIP3 EBAG9 CDK13 CTNNB1 CTPS1 ECSIT FN1 FPR2 DNAJA4 NDRG3 ETV3 CSK KLF4 ERLIN1 EBPL DPY19L1 DBF4 ESR1 DCTN4 FAU DNAJC7 FAM162A NELFA CUTA DENND6A FHL1 EVI2B ID3 SCO2 ERMP1 EMB DAP3 FBXL5 GFI1 FRMD8 GPR18 DHRS7B EME1 MX1 EGR1 DNASE2 GIN1 HSD17B8 DCUN1D2 EIF1AX HSPA8 EHD3 SLC25A22 LUZP1 ERH EEA1 GCHFR FRAT1 EXOC2 GAB3 FBLN2 EREG DDB1 HELZ2 NRF1 DSTYK DHCR7 GIMAP6 CNOT11 DBP FCGR1A DDX51 FAM174B FUNDC2 IL17A DPP3 HSPD1 GLI1 DYM NLRP3 EIF4H EIF4A1 ETF1 FNDC3B CBY1 FXYD1 KAT6B DENND4A DHX58 IL27RA CYB5R3 DIAPH1 ESM1 DIABLO DDAH2 HECTD1 DDX27 DYNLL2 FAM53C GRAMD4 KCNQ1 FAH DOCK11 IL6ST DNAJC18 CETN2 DDB2 FES FAM13A KPNA6 OAS1 LLGL2 EIF4A3 DCK IFNG EPM2A CXXC5 KLF5 SRRM5 DOK2 DTNB FAM168B DTYMK SEC23B EXOC3 FOXJ3 DHDDS EVA1B LIPC GBP4 GK EID2 EHD4 CHMP1B EHBP1L1 GPN2 GAR1 FSCN1 FOXRED1 CRIP2 LEPR EXOSC10 CYSTM1 DDHD1 GCH1 DUSP1 DCUN1D4 HAUS4 GALNT6 EXO5 FAM50A DEK DKC1 GRAP FNTA CYTH4 DNASE1L1 IQGAP2 FAM135A GALNT1 GPC2 FRA10AC1 GNLY CDKN3 DNAJC30 ERI1 GIMAP4 ENOSF1 EEF1AKMT2 FAM53B FAM117A DERA ENDOD1 GP6 HLA-C RGCC HEBP1 DNAJC4 GBP2 DMXL2 GSTA4 EIF4G3 EPS15 F2RL2 EGR3 FARP1 EGLN2 DHCR24 EBNA1BP2 FAS CYBA PROCA1 FOXP1 DFFA EIF1B GEM DCTPP1 ELMO2 DDX54 DESI1 DNAJC10 PRKN IRF6 EML6 FCGR3A MRC2 MED17 DUS1L DROSHA EML5 FLVCR2 DICER1 CXXC1 EZH2 GNPNAT1 GEMIN4 FBRSL1 DNAJB9 HLA-E EMC9 DPP8 FYN GLDC CRBN FRMD4B DENND5A HACD2 DUS3L FASTKD1 DNM3 DLG1 SPDYA CRIP1 FGGY FASLG EPS8L1 CYBB ECPAS ETNK1 CRISPLD2 SEMA4A POU5F2 PLP2 RUNX3 DNAJB11 EAF1 ERMARD IFT140 EPS8L2 GPRASP2 GPRIN3 FBXO21 GLCCI1 EVL GAA GDPD3 HPGD GNA12 MMP28 ERCC1 DHRS11 NPTX1 ECI1 DUSP19 EEPD1 CTNNA1 CTNNBIP1 GRHPR EIF5 CTSH GMFB FAM161A G0S2 GOLPH3L LNX1 FANCI DOHH EIF5B DPY19L3 EDN1 DEPDC1 FXYD5 MTFR2 ELP1 COX6C COL6A3 FAM8A1 GPR183 IL13RA1 ENTPD6 EMC2 CYB5A DUSP11 FBXO44 COMMD10 HSD11B1 MTHFD1L HADH ETS2 EHBP1 CPED1 ERI2 FAAP24 FLOT1 GALNT11 DOK1 CIC DNAJA1 EWSR1 GGA2 DNAJC13 DDX28 ERO1A IKZF2 ILK FSTL3 FAM168A CD52 EIF2AK4 EFCAB11 EXOC7 F2RL1 GLUL EPSTI1 EPC2 DAD1 EGLN3 EPAS1 DHRS4 DNPH1 FBXO31 KLHL29 FBXL8 IFI16 GBP6 GFOD1 IDNK DNAJC1 EFR3A EIF2B1 EGR2 DDX3Y GNG7 DAPK3 GCSH ERO1B DOLK EPHA1 DPAGT1 FASTKD5 DHRS1 ECI2 DPY19L4 QTMAN HSP90B1 FLT4 DGKA IFI27 CNOT7 COX15 SPAG9 LMO7 LRP8 ELF2 DBNL IRF8 DFFB GPBP1L1 EMP1 ELF1 FOXJ2 IMPDH2 GCLM DPM3 DPYD DNAJB2 DGKD DECR1 EIF4G2 EML3 FBXO33 GLRX CLTC GDPD5 E2F1 G6PD CTLA4 ECE1 CUZD1 EDAR FAM91A1 CTSL FCGRT CSNK2B GRINA GATA3 SMG5 CSRNP2 LYRM9 FAM24B DR1 HERC3 DDX19B EIF2AK1 FEM1C EPS15L1 LOX CDKN2C EIF2B5 FAM219A GEMIN7 ENOX2 DNAAF2 FKTN FAM171A1 ENTPD4 DIAPH2 GABARAPL1 DLG4 ENKD1 JMJD7-PLA2G4B FCGR2B GGACT CHKA EXO1 IFI30 FBXO40 ETFB EIF3C DGAT1 FAM117B GIMAP1 FCAR ENTPD1 CLCN5 RECK CNTD1 EXOSC7 FLT1 FDPS DLG3 FMNL3 FAF1 DUSP2 DNAJB6 COX6A1 RNASEL FHL2 GDAP2 EXOC6B DERL2 FKBP4 DEGS1 MPV17 GSTO1 EFNB1 CDK5RAP2 GIT2 EPS8 MZB1 EMP3 NXT1 EZR ELOVL1
Column: BLOODA_ADV-2025-015894-mmc3.xlsx-Gene_Sets-Unnamed_45

Genes (696): DAG1 DMAP1 DSTYK GRIN2C POLQ CMC2 GPRASP2 GABBR1 EXT1 DUSP6 FBXO28 EML5 GRHPR CDKN2C HCST MYB IER5L GNAQ FYCO1 DNMT3A GABPA IDE ECHDC1 GLO1 GPR183 HSBP1L1 FAM219A ERCC4 FDPS GALC ESCO2 ECSIT DGKA EEF1G DPH3 CTSW DPH5 COTL1 ICAM1 COPG2 FLI1 F2RL1 EIF2S2 FAAP100 FAAH DTNBP1 HDAC8 CTNNBL1 DYNC1LI2 FOS GAB2 EHBP1L1 FAM107B DPY30 FNDC3A CTSH DHFR E2F1 IL10RA EIF2D DGKD DHRS3 CYFIP1 ERCC3 DKC1 FAM241A FASLG SEMA6A GPX2 EXOC4 HDGF EXOC5 HBS1L GFI1 FBXO30 DDX5 FAS FBXO41 FMR1 FMN1 DPP4 RTRAF EIF6 CEBPB EXOC6 GLRX ELAC2 PYCR1 FURIN DLG2 ELMO2 CREBL2 CTBS FBXO33 HPGD DDX3X FNDC7 G6PC3 G0S2 COXFA4 ESAM FGD3 EMC6 GIMAP1 FCMR NOD2 GIMAP4 ERMP1 FBXL5 CYP4V2 EIF3I DNAJC1 MINK1 EI24 DEK RASD1 FLVCR2 NHLRC4 IFNAR2 DR1 FASTK GAL3ST4 GSDMD DIP2A DSE CEACAM1 DOCK10 ECI2 KIAA1671 EIF2B4 FKBP11 EBP RHD ITGAV EPG5 FAM24B GPN2 FCGR3A DUSP4 FOXO1 FBXO8 CHPF GABARAPL2 FAM3C DNAJB1 ELK3 FNTB FAM13B EIF2B5 DNAJB13 DNAJB6 GNA13 GPATCH2 ISG20 HS2ST1 DRG1 FNBP1 IL15RA DEAF1 GALNT6 SEC23B LRFN1 GET4 EDEM2 DHRS7 IL17RC EGLN3 DENND2D FOXO4 FARSA DPCD DCAF8 GINS4 DHX32 ESF1 HADH ELAC1 DLGAP5 CTSA DUS4L PRRC2B CCDC125 ELOVL4 DYM E2F2 GALT MT1E E2F8 EYA3 FOXB1 ELAVL1 ENTPD4 CXCR6 GUF1 HELQ CYP27B1 GOPC FKBP3 EIF3F GART ECD GNL2 FRMD6 DGUOK ESD EEA1 GPR155 GP5 DNMT1 CUL9 NRP2 EXOSC9 GPA33 ETNK1 EIF2B3 DYNC1LI1 ERCC2 NEIL1 EIF5A DYRK1A FLAD1 FKTN KCTD20 FBXW8 E4F1 FBXO6 GLT8D1 CTDSP2 DENND3 GAS1 DONSON IL1RN RNF144A IP6K2 COX17 KANSL1 DNAJC7 ERICH1 CHST7 GALNT12 CYTIP DYRK2 EPHX1 CPT1A TSLIG3A DDX46 FASTKD2 DCAF15 FBXO4 CYB5D2 ITGB4 CTNNB1 FHL1 LYPLAL1 GPATCH8 DBNDD2 GDPD5 CHRNG FAM43A GRWD1 CXCR5 HYOU1 ELF2 CARD19 EML3 FAM89B LMF2 DUSP22 EED GIMAP6 ITGB7 EEF1AKMT1 DEGS1 NF1 GLCCI1 FAM117B GLUD1 DNAJC15 FAM114A2 FTH1 GMPPB DOCK2 DBP GINS1 NCDN ENC1 GMIP EMC1 GEM DHRS11 GBP4 DHX40 EID1 DDX54 ERP44 GGT1 HACD2 EXOC2 FAM120A HYAL2 EOMES GNPDA2 FAH DDX18 GZMM EPHA1 DTL ELMOD2 ENTPD1 CDK5RAP3 E2F5 IGFBP4 DDIT3 MFSD6 DHRS1 IFIT2 DDX31 DRAM2 EP400 DENND6B CLPTM1L CDKN2D DHCR24 FZR1 EHD1 EIF3B DUSP5 FNDC10 ERCC1 DCPS FAM50A EDEM1 DUSP19 GPAM IFI35 GIMAP7 GPRC5B GHITM GPD2 GCHFR FHL2 EVI2B GALNT1 CPSF4 ERGIC3 SP140L EMB EIF4H SARS2 FAM53C ITGA4 DYNC1I2 FAM220A MRPL55 EIF2S3 ETV7 ETS2 GMEB1 GPR18 CYFIP2 ETFB GLIPR2 DUSP2 EMD KAT6B EVA1B IL10 CUTA CNEP1R1 DUSP1 CHMP1A EXOSC4 FCGR2B SSTR3 GANAB DTD2 FAM161A ETS1 EBAG9 ELOVL6 CDC5L DCAF7 DPP7 CXCR2 DIP2C HECA FOSL2 EIF2AK1 DDX19B HAVCR1 DCUN1D1 DHPS DSN1 WWTR1 DNASE1L1 PRR3 DDX1 DEPDC1 CRLF3 GTF3C4 FOXO3 LOXL2 EMC2 ESR1 EPB41L2 DUSP7 LRP2BP DERA EEF1AKMT2 EXOSC8 EXOSC3 GOLM1 EIF1AY GCC2 HOXB4 CUBN FECH GID4 DHRSX FGD6 E2F3 GADD45B DUSP10 CPNE5 CXXC5 RUSC2 GNS FAM111A DTX2 FAF1 ENDOG CSF1 EPC2 DCK FKBPL EVI2A NPAS2 EIF4G2 COPG1 GRAP2 NUDT18 EMC9 F8 EGR3 GALNT7 F5 EMP1 GAA GNL3L FOSB ERGIC2 FAM219B DDB2 FUT8 FRYL SMC5 FRMD4A DDX52 KLRG1 GSE1 DUT HAUS3 IKBKG CTSO ETV3 DIABLO LPAR5 ELL2 DDA1 GPC1 MAD1L1 SSR2 EZH2 ETV6 DSCC1 ELOF1 GEMIN8 HSH2D EVI5 NOG CYSLTR1 ING4 GGA2 LMAN2 FGF22 MRPL49 DHX58 DENND1B HRAS CYTH4 GBA2 FAM3A KIF1C DEPDC1B EXOG NTRK2 ENO1 FAU GLS DTYMK ECT2 EMP3 CYTH1 FABP5 GPM6B TXK F11R HERPUD1 IFI30 DIAPH3 EPC1 EMC4 EIF3J DGKQ CRELD2 EZH1 FCGRT FBXO38 GOLGA2 DDX20 JARID2 DOCK5 MAP9 INCENP FIP1L1 DLX2 FAM120B DPAGT1 OSBPL5 DTX1 DTD1 ERP27 DDR1 MIMS1 DDIT4 FAM78A GLTP DUSP8 FUNDC1 DOCK8 EIF2S1 ESRRA PHGDH ESYT1 EVL EZR FCGR1A EXTL3 DUS1L ENKD1 RIBC2 ETHE1 EIF4E2 TBCB FAAP24 DFFB FMO5 NLRP6 COA4 DCUN1D5 DRC3 GNAI3 CTSF COX6C GEMIN5 KRT1 DLAT DNAJC21 EGR2 OGDH DHCR7 F2R HELLS DNAJC9 EHMT1 CSTB DNPH1 GYS2 FTSJ3 DUSP16 ETF1 EIF3E EEF1D DBF4 EIF4G1 FASTKD5 EFHD2 EXT2 EPB41L3 HOOK2 DHRS4 DNAJC3 EFR3B DPP3 FAM110A GPX3 EPSTI1 IKZF1 IRAK4 FANCC FNIP2 LGMN FXYD7 FYN FAM8A1 ERRFI1 EEF1E1 IFRD2 FBXL17 CPNE1 ENO3 GNB1 EIF1AX CENPA CDKN3 FLNB DNAJB11 CLEC11A FAM174B FOXK1 SEC61B CCDC88C DPY19L4 FUT7 FAM168A LRG1 FRMD4B EIF2AK2 EMC3 GLI1 MCOLN3 DIAPH2 EFNA1 EPAS1 FAM234A DNAJB4 FBXO45 ERAP1 KCTD15 FRMD8 IDS FBP1 LRRC58 TSLIG3C DNPEP EIF4B NPM1 GNL1 DNM2 HSPA5 GNPDA1 RPS3A FUS DIDO1 GTPBP2 EXOC3 GSTO1 ESS2 FCER1G FLNA GPR137B EBNA1BP2 EIF4EBP2 EXOSC7 GOLIM4 ENPP2 F12 FLOT1 E2F6 MAN1B1 IRS1 HCCS GATA3 ELP5 KLF2 EPPK1 FHIT LAMP3 EAF2 EME1 EXO1 MRPL1 DHX33 EIF5A2 EGR1 GLA H6PD EDF1 HK2 EIF3H EXTL2 EPN2 ERI3 FUBP1 CPT2 FBXL12
Column: BLOODA_ADV-2025-015894-mmc3.xlsx-Gene_Sets-Unnamed_46

Genes (681): DNMBP FAF1 FARP1 GCSH E2F2 HCCS FTSJ3 GPATCH4 EXTL3 DNAJB1 EIF3B EPHB6 EZR EMP3 DTYMK GSR FLYWCH1 DOCK11 GRN GPI DDX46 FBXO7 DHX40 GPM6B F8 GOLIM4 EXOC7 FRAT1 FABP5 ELOF1 GON4L EMC9 DVL1 GPR183 DEGS1 HNRNPAB METTL27 FAM168B MSRB2 DDX19A DBI EEFSEC EIF2S1 ECI1 KRT10 F11R GRHL1 DNPH1 RSPH9 ERGIC3 GPR137B DPY19L1 EIF2S3 FANCA GALK2 EXOSC3 DNAJA2 GBP6 HENMT1 FOXO1 IL6R DLG5 PKD2 GID8 CTSA DAG1 IL15RA CR2 GNAO1 FAM3A G3BP2 CHMP1A DTWD2 ENPP5 GGA2 MAN1C1 EDEM3 EREG DIAPH1 IFI27 FSCN1 LPGAT1 CPEB2 GLCE DRC8 CPPED1 CCL4 ENOPH1 DYRK1B DNA2 CXXC1 GYS1 FNTB GABARAP FNIP2 FAS GREM2 DDHD2 FANCB IFI44 ELP5 GPX7 GABBR1 ERC1 KCNMB3 ELOVL6 EFCAB14 EARS2 NUDT19 ETFA CDKN1B ESYT1 EID2 ITGB3BP FAM107B EGR1 FLAD1 EFHD2 ELAC1 CDKN1C GEMIN4 HEG1 GIPR CHD7 SERHL2 FYB1 GOLGA8A EFNB1 DMAC1 LTN1 GABPB2 DIABLO ESM1 FXYD5 SEMA6A FAM169A FST EOMES DENND6B FCER1G PHF7 ECHS1 ENDOD1 TBK1 DSCC1 EHD3 CUTC ITGB1BP1 L2HGDH DPY19L3 EBNA1BP2 GZMK ETV6 DDX6 ETNK1 GABARAPL1 INCENP PTPRK FAM162A CTLA4 DLAT EEF1E1 GMIP EPPK1 EPN2 EDEM1 OPA3 EPB41L2 FECH EMC1 DMTF1 KCTD9 HS2ST1 EPHX2 EXOC6B ROM1 DUSP22 JAG1 FDXR ERH FOSB KBTBD11 ERO1B FUT7 EIF4G2 SCARF2 CXCR5 DNAJB9 FEM1B EEF2K EHBP1 GLO1 HEMGN FAM76A GOT1 GTF2F2 FARSB CYP2J2 DDX5 HLA-A NREP EIF4B FLI1 DCTN3 CTNNA1 ECHDC1 DTX3L MTMR6 FCGRT DPP3 STARD4 GPR65 DRC3 FHL2 HDDC2 ENY2 KLHL29 IRGM FAAH E2F6 HDGF ATRX DPH5 ELOVL4 DUSP5 EMC8 EZH2 FHOD1 ETFB CYB561D2 DPAGT1 IL18RAP FCGR2B FAM135A GAS6 GRK3 FAAP20 DDIT3 HAUS1 EFL1 FAHD2A ECD CXCL3 GLRX2 ETFRF1 ERF DDX39A GPN1 NUDT14 EHD4 EIF1 DUSP1 CSNK2A1 DNAJC6 WASF1 ETF1 CTTN EHBP1L1 HSF5 KLHL32 RRAGB EIF3K RNF19B EXT1 DFFA GDPD3 DIAPH3 FCER1A HAX1 FAM149B1 EIF2A FARP2 EHD1 DTX1 DOCK2 FBXW4 RALGPS1 HS6ST1 DAP3 PLXDC1 GSAP EIF2D NBL1 CCDC97 FAM199X DIS3L FGL2 FCMR GNPNAT1 FBRS HIPK2 EXOSC2 FOS DAXX EVL EML2 EIF2AK1 GEMIN5 FANCL HSP90B1 DTD1 GATA3 FBXO4 FAM209A FZD6 CIC GADD45GIP1 CYTH1 DEPDC1 DUS2 DDIAS EIF2AK4 HTT FERMT2 GNAI1 EIF3M FCGR2C FAM53B FOXN3 GNGT2 GNL3 F5 GADD45G EXD2 F13A1 MT1X ELMO1 DUSP6 FGF9 DDR1 FPR1 FARS2 DUSP11 EBF1 MYORG MMRN1 DISP1 FPR2 DVL3 EPN1 FURIN EXOSC1 COPS6 EIF4G1 ENO3 ELP3 FLOT1 ENTPD7 CTSS DOCK5 SACK1G FIS1 SLC71A1 FBXO9 GADD45A SIRAL1 HACL2 EHHADH GIMAP8 MAPT MCF2L FHL1 EBP RBPMS CHAF1A DTX2 FAM20B DYNLT3 DEPTOR IRF3 EML3 FCN1 FAM193B GNA12 FGR FASTKD5 GLIPR1 FAM177A1 HIC1 EFNA4 NKX2-5 DDX41 FASN FRMD4B GMPPB EZH1 FDFT1 LRRN1 GFPT2 FRMD3 EMP1 DNPEP ETV3 ISCA2 IL17RB GNL2 DNAJB4 ENPP2 FPGS INPP4A FBXO6 DNMT1 CDKN3 LYRM1 EIF4H DHX33 NOL8 DUS4L MEF2C HYLS1 FGD3 EVI2B FYTTD1 ENTPD1 GNB2 CCDC38 HBB GBA2 GALR2 GPR27 NLRP3 ESCO1 FBXL3 KNSTRN ETHE1 EVA1B DDIT4 FBL F2RL1 DNLZ GNAS CHPF EI24 FUCA2 ERAL1 DCAF4 FUT8 S100A9 FCGR3A DHRS4 GSTCD DUSP12 GPC3 HDAC6 ISY1 FMNL1 FCHSD2 GGPS1 GP1BA EMSY ELOC CNOT4 NOC3L EDC4 EXOC2 E2F3 CES1 FTO HSD17B7 JUND MKS1 FAIM GPRASP1 DIP2A GEMIN6 FLVCR2 CSRP1 EXOSC5 GLYR1 HBEGF FLNB DGKQ JOSD2 DGCR8 EDARADD DECR1 EIF3I CLK1 EGR2 DZIP3 DOCK10 GPATCH8 DAZAP2 EGLN3 EIF4A3 DUSP3 GABARAPL2 HNRNPD DNAJB14 DLG3 GTF2B DDRGK1 CITED4 NEO1 ECE2 EPS8L1 CLPX DUSP19 STPG1 EPSTI1 GUCD1 FTH1 IFITM1 EME1 GPR107 E2F8 IER2 DYNC1LI2 FAM193A GM2A DUSP14 DPM3 IL7R FBXO40 FKTN LAIR1 GPSM3 FOXP1 DERA FBXO21 FBLN7 FHIT ENDOG DPP4 FMO5 GDI1 ERLIN1 EFCAB7 GAN MCOLN1 ENGASE DENND5A DHFR GSTM3 EFTUD2 DACH1 NLRP6 FAM117B DHRS3 DHODH SPATA7 KLKB1 FNBP1 COX7B NRBP2 HARBI1 EIF5A2 DCAF17 CASP3 CRYZ DYM FAM221A GUK1 DYNC2H1 CSRP2 DKK3 LRP2BP FBXL5 EFNA1 DYNLL2 DENND4A ESPL1 MSI2 ESYT2 PSME1 SEC24D KLF12 GNL1 FILIP1L EIF1AX GNAI2 GMPR ESF1 FYN CRIP1 DYNLRB1 EML5 EGR3 EPAS1 GSTM2 FAM241A DDX52 G6PD DHRS1 INAFM1 CENPA IFNGR2 ERN1 ERG28 DNAJC7 FAU FCGR1A FAM8A1 FANCC DTL GALM EDN1 GATA6 ENTPD6 FEM1A FOXN2 DGCR2 ESAM TSLIG1 ERCC2 GALNT10 GPSM1 GLUL DRAM2 HDAC2 DUSP16 DHX32 EPHB4 GCNT1 TLK2 EYA3 LDB1 DENND4C FAM229A GATD1 GALNT6 HBG2 DAPK2 HINFP FBXO5 FUCA1 EIF3J DOK2 CREB3L2 DVL2 FBXL8 DEK FLT4 NUDT11 FAM3C CWC15 RAD52 GADD45B DUT IL5RA E2F5 IFITM2 ENC1 IFI27L1 FAM111A GAS2L1 DHPS EIF4E3 GAB3 FBXL16 FUT4 EXOSC10 GBP1 HERC1 CTDSP1 GNG7 FLT3 FADD GGT1 DRG1 DNAJA3 GID4 EIF4A2 DHCR7 FRMD4A OGN GATAD2A HSD11B1 LIMA1 FRAT2 FRS2 GPR35 GNE ELOA FAM91A1 ISYNA1 DUSP10 EPHX1 ELL2 FNBP1L ERI2
Column: BLOODA_ADV-2025-015894-mmc3.xlsx-Gene_Sets-Unnamed_47

Genes (687): DHRS1 ELL DCUN1D2 G3BP1 FILIP1L GAN CLIP2 GADD45A FAM229B DPY19L3 ESPL1 EHD3 GBE1 DYRK1A GYPC ESRP2 GAR1 E2F6 GAB3 KLF4 EIF1AD SPCS2 EMB HADH FICD HNRNPDL GALNT6 DDX5 TCP11L1 DIS3L GOLGA7B REM2 FARS2 FDPS EMSY EMC1 FBXO46 CTNS HDAC7 EVI5 GIGYF1 MAGOH MIB2 ERLIN1 IRAK3 ETFB NLRC5 ETS2 PLA2G12A ELL3 GAL3ST4 GOLM1 ELMO2 F5 IL6ST ESYT1 LAX1 ERP44 CYSLTR1 FBXW7 EIF4G3 MECR HLA-B EBP FYB1 EBPL DSN1 DNAJC9 FAM8A1 DUT FCGR2B CYFIP1 ECHDC1 GIMAP4 DBP CISD1 FANCA NRP2 IDE GZMA EMG1 EIF3C NACC1 DMTF1 GPR157 EFTUD2 GPR132 FOS EMC8 EIPR1 GALNT2 HACD3 HSD17B4 FUBP3 DNASE1L1 HAUS7 DUSP10 EIF6 NIPSNAP1 EEF1AKMT1 DPCD EPDR1 GABBR1 FAM149B1 GPAM EGR2 GORAB FLOT1 FBXO9 LYG1 ELOVL5 EPAS1 DPYSL2 E2F2 DPP4 FAM221A FADD FAM78A E2F8 GPHRB KIFAP3 EGLN3 DMAC1 EGR3 CRIP1 HCFC1 FITM2 HERC3 SGO2 FAM76A FBXL15 FRA10AC1 ECSIT JRKL LAMTOR1 STK16 CTSH MCM2 PARP11 EYA3 EP300 IFI44 GATA3 CUL3 DENND5A GPR137B FAM117A ITGA5 GCSAM GNG2 EIF3B FCF1 ECHS1 HSD11B1 GRWD1 ITPKB FOSB IFI35 GMCL1 FOXP1 GPR171 GPR68 ELF2 DHRS7 MAMDC4 DNAJB11 FBXW4 EPB41L2 DOCK10 SNAPC2 DPP7 DZANK1 FASLG FAM53B HIC2 FOXO4 FBXO7 FBXL5 IL23R FMC1 DPAGT1 MIMS1 HLA-DMA FAM120A F2RL2 GEMIN5 GBP4 ELK1 LRRC32 RCAN1 GPATCH8 GSR SCN8A DYNC1LI2 CSTF2 MFN2 ERP27 DIDO1 DHRS3 ELL2 ERCC6L GJB6 SEPHS2 KAT8 FAM53C DNAJB1 ERMP1 CCDC61 GAREM1 IFNAR1 FAM13A ELP5 CTDSP2 CHAF1A IRF6 DUSP3 FGF9 DYNLT3 FAAP100 FLNB FBXO38 ZBED8L EIF3L DLL1 ENC1 CHST7 ESR1 DCTN5 LIMA1 EMP1 MINDY4 DOCK7 FBXL12 FBXO21 HCLS1 GTF2A1 EIF3F FEZ2 GLO1 GABPA F2R GPN2 ENTPD1 CXXC5 GMEB2 EMC3 GINS1 EIF2B1 DRAM2 FASTK GPX4 DECR1 GDF11 DCK CHN1 DHX32 FOXJ2 DMWD GMPPB ECI2 EIF5 FKBP2 FAM43A GADD45G HLA-DOA ESRRA FHL1 FARP2 DUSP11 ERLIN2 EMC10 FAM177A1 ETFBKMT GBP2 ENY2 GART DCPS ETV3 DTD2 FAHD2A FADS3 EDARADD ECH1 FBXL20 ERCC2 DKK3 NDRG1 E2F4 DUSP4 FNDC3A DBNDD2 GBP1 HNRNPC IDI1 FAM114A2 GPR183 GNA15 GCNT1 GPHN GDPD1 DUSP22 GPALPP1 EDEM3 LYRM7 DDX24 EEF2 DRC11 FECH EIF4B GABPB1 EHHADH EIF2B5 GSTM1 FXYD1 DGKA FBXO45 GNA11 GLIPR1 EIF4E3 SACK1G ERBB3 CTDNEP1 DRC9 OAZ1 CCNY IRF1 SAMD3 HK3 FGD6 GNAZ SEMA4A DIAPH3 GPR35 HBP1 CYTH1 FABP5 HNRNPH1 GEMIN8 DEPTOR CLK4 FASTKD3 GORASP2 GPRIN3 ERN1 FBXW2 DNAJB13 DOHH FHL2 FXYD7 DESI1 GNAO1 JHY DUSP7 FRMD5 EXT1 HEXA TCIRG1 DOK1 RTN4 RNF214 FIG4 FBXL8 FOXB1 FUS MYLK4 CHRNB1 EVA1B ENPP4 MIMS2 GGT1 KCNIP4 ENO1 FAM241A ISCU WDR97 GPM6B GIMAP6 FCGRT ERGIC3 FNIP2 FGR HNRNPUL2 TMEM169 DISP1 FOXN3 KCTD20 EFHC1 GPR65 GADD45B DCTN2 EMC4 GGH ERCC1 GPLD1 IL24 E2F7 DYNC1H1 GON4L HIP1R FCHSD2 FCER1A NUDCD3 CLCN3 FAAP24 FHIT EVI2A FBXO11 G0S2 CYP2D6 ENPP2 HECA PIGU GAA DTL LANCL3 FBXO25 FAU DENND6A DOCK9 IGFBP6 TSLIG3B EVL PER2 GKAP1 CYBA DKC1 CCNF GPRASP1 GIT2 GNG4 GLRX DYM FRAT2 FLVCR1 GAMT EXO1 DLGAP5 DEF8 EZH1 FAM174B IGFBP4 FCRL1 DIAPH2 HIVEP1 GTF2I EHBP1L1 FLI1 DTX1 EXOSC3 ETF1 DCLRE1A NRL FTL LRP2BP HDGF GSTZ1 GALK2 ERMARD CTSC MAGED1 DEPDC1B EPS15 IFI44L DNAJB6 CC2D1B FAF1 FLYWCH2 ETNK1 NOCT GBF1 EML3 EXTL3 FOXO3 LAMP1 FRY HDAC1 EPSTI1 FOXRED2 FES LIMS2 CORO1A GALT CSTA GLE1 CHD7 CHEK1 IFITM1 FOSL2 ELAC2 RTL6 HERC5 HAUS3 DYNLL1 MGST3 GPT2 LEPR IDH2 GRAP2 EMP3 FCN1 FUT8 DUSP2 ELOC ECI1 ETFA P4HTM EPHA4 FRAT1 KDM5B CFAP45 COX5A IGFBP3 FKBP3 DNAJB2 EIF1AY ERG28 ECE1 E2F5 CLTCL1 KRR1 EIF2AK3 GNG10 DSTN COPS9 DFFA FRMD8 LRRC37B NPC2 FAM234B HNRNPA3 FYTTD1 GCSH RAP2A CSAD EXOC4 GPN1 GFM2 NREP EIF3I FRMD6 FAM111A FLII CRYBG3 HIPK2 DDX18 EED ENDOD1 GALE FBP1 EIF4H OSMR OPN1SW CTNNA1 EXO5 FSTL3 IFRD2 DCAF15 GMNN GZMB NT5M EVI2B HSD17B11 EHD4 GPATCH4 FAM161A GZMH FNBP1 EHMT2 GDI1 GAB2 DGKZ EIF2B4 HBEGF DPM2 DYRK2 GPRASP2 DUSP18 EFNB2 EXT2 DHX58 ELK3 FIBP EOGT HAGH ESD DNAJC2 FBXO4 EPHB6 EHD1 GHRL DPY30 GINS2 ELF4 EGR1 HEXIM2 EPS8 HEXIM1 FCGBP ERRFI1 FBXL16 DUSP5 FAAH EID1 GPCPD1 DHFR IL4I1 NRIP2 FUCA1 DDX56 GPX1 DUSP6 IL1RN PODN IMMT GRPEL2 FDFT1 RGS16 EXOC6B FAM117B HMGCS1 DTX3L FCMR HDAC9 CELA1 ERLEC1 MYO9A DZIP3 IL11RA GTPBP1 GSN GK EIF2D KDF1 CTSA EIF3K DENND6B GLRX5 GCFC2 MX1 HBG2 FAM204A FGFR1OP2 DAP GLUD1 KRABD2 FLOT2 ELAVL1 GGCT EAPP HCFC2 DNAJC17 DACT1 FIGNL1 FGD3 DGKD GUSB DUSP16 JUN F8 MRNIP EIF2S1 DSCC1 DERA EOMES HS1BP3 GPC1 EXPH5 FCGR1A GTF2E1 DNAJC10 ELOVL6 CTSW EPHA1 ENG LRP10 DBF4 FLT3 EPC2 IFT57 NOS3 FAM162A DLD DDX60 IBTK FPR1 FMNL3 CYP1B1
Column: BLOODA_ADV-2025-015894-mmc3.xlsx-Gene_Sets-Unnamed_48

Genes (684): FOXO1 DHX58 HAL EMP3 ELP5 EIF2AK3 DUT LGALS1 EOMES FCRL1 FAM43A KLRK1 VMA22 FOXN2 MIMS1 FGFR1 HELZ2 ETS1 IL4R EID2 FOSL2 FADS1 GLB1 ETF1 ERMARD IDNK ITSN1 EPS8 FEM1A RENBP FMNL3 HOMER2 IGSF11 CGGBP1 FBXL5 HIPK2 FLOT2 HK2 EXOSC2 EGR2 FLT1 HAUS3 CUTA HCAR2 EXD2 EPHX1 IKBKE EIPR1 IL12A SRM HUS1 FNBP4 IMPDH2 FARP2 FCGRT ETHE1 GCNT1 EBP GTPBP3 FCGR2A FAM8A1 DYNC1I2 HMGB3 FBXL12 ERCC2 ENTPD7 FILIP1L FHL2 NAPSA GNG2 FMR1 GNB4 DYRK3 FANCB CS DDX42 ELF1 IRF5 FOS EMC8 LEPROT EIF2B2 DCXR IFI44L PKIG ERI3 LMLN GGPS1 LRP8 ERBIN EXOSC9 GLO1 NUP62CL CYB561A3 ETFA GPR146 IRAK2 FGD3 GIGYF1 CKS1B GNA13 FBXO32 FST ERP29 DYNC1LI1 FTL FUT4 FKRP CRBN F2RL1 DZIP3 SLCO4C1 NDUFS4 TNFRSF19 ESD FUT7 DCAF10 KCTD12 DUSP5 DOCK11 SACK1F PARP14 FBXO5 CTSC GMPS DSE ERLIN1 DYNLL1 GUSB FTH1 FASN GATB S100P FAM234B CTSS GLG1 HNRNPA1 GPR137B EPS15L1 FBXW4 EEF1G PHGDH JMJD1C EXOC5 ERO1B DPAGT1 EIF3B DNAH17 GSTA4 GADD45A MPP7 GPI SLC16A11 HPGDS IL6R GJB6 KDM2A ELMO1 ERH ETFRF1 LCP2 PROCR FAM133B CYTIP KIF1B DBI HELLS HCAR3 EBAG9 EXOC7 FRMD3 OPRL1 CTSD FAHD1 EAF1 MIER3 DYM GABARAPL1 FDFT1 GADD45G DUSP14 GALNS FRMD4B DMPK DTX1 EPC1 KLF12 DUSP8 FRMD8 DCTN6 GKAP1 EIF3K CMIP ISCU ESYT2 DIAPH3 DEGS1 EMP1 RTKN2 FSCN1 QTMAN ERP44 HLA-C ABLIM1 DTWD2 DYNLT3 HLA-DMA DNA2 SLC39A9 EZH2 FHIT EIF3H EAF2 P2RX1 FCER1G CISD1 GMIP GTPBP10 HEXA EML5 DNPH1 LARP7 HGSNAT FUBP3 DSTN HBG2 INTS1 DENND5A HDAC8 DRG1 DUSP6 ELL LCORL CTSB DPP3 DGLUCY PGS1 DGAT1 CYBB EIF4A1 HDAC7 DGKZ GALNT3 FRAT2 EPN1 CCS NSMAF GPANK1 HTR2B HIF1A FCHO2 FRMD4A DDR1 GCSAM FNTB KIF24 DDB2 FZR1 GNL1 EPB42 HAUS7 ENDOD1 FGL2 STK25 FUZ FBXW7 GART ZBED11 EIF4E ENSA ERGIC2 HACD4 FAM78A EXT2 ERLIN2 GINS4 EREG ITGA1 GSPT1 HS6ST1 DTD1 CHST7 GRK3 GATA3 FDX1 GLRX DPM1 GAPDH FLVCR2 FOXJ1 EIF4H GTPBP4 DOCK5 GLB1L3 DDX50 FAM13B GPHN PARP3 GOSR1 FANCL F2R DHRS3 GDE1 EIF2AK4 ENGASE GEM IGSF9B GIMAP5 FAM110A LY96 LY86 EVI5 FGD1 ELL2 ECI1 ISY1 DNAJB1 GPR143 DPM3 EXO1 DNAJC25 HNRNPUL1 GRK6 FBXO3 DIXDC1 IFNG FBXL17 DIP2C FYB1 ZNF365 EED DHRS13 MAP7D2 EIF1AX EEF2K EIF2S1 ELOA GRSF1 EBF1 GTF3C2 ITGAM KDM4C EIF3E FOXO4 EXOSC5 OXCT1 DAAM1 FPR2 MIF4GD EXOC3 DNAJA1 DSCC1 GBP5 ETS2 GABBR1 HSH2D EXT1 ETNK1 EIF2S2 SCO2 GIT1 DNAJB4 EIF2B3 IL10 SERHL2 DLAT EIF4A2 ELAVL1 E2F1 FADD KCNA3 GBP4 EXD3 CST7 ESRP2 GZMB FRAT1 EI24 EMG1 EIF2AK2 RPS4Y1 DPF3 GCH1 JCHAIN ELOVL6 ORAI2 GPN3 NUP153 EYA3 HMGB2 FAH FADS2 LYPD3 GPR183 GCLM HACD1 GCA GOLT1B FBXO6 FARSB GLYCTK CYB5B HDGF MORC3 FKBP2 EPB41L5 GGA3 FAM220A ERGIC1 GREM2 ETV6 FPR1 FLNA NOP9 GRM2 MAN1C1 FDPS CEP57 FTO JUNB FYN FRY ENOPH1 ENO2 GALK1 GLRX5 FLT3 EME2 EIF5A2 ENTPD1 GFI1 GATC E4F1 CD248 GPR135 HGD FBXO27 GPX1 GK5 GAL3ST4 HAVCR1 DCTN3 GPM6B FAF2 GNL2 FCER1A CTSA GPD2 FABP5 EIF4E3 F13A1 FAM161A DPH5 KLHL21 DCAF8 GATAD1 LRRN1 MAN2A1 GALNT10 EVL E2F3 EIF3F DUS1L FER DUSP1 TSLIG3C EGLN2 GSE1 ENPP4 DTWD1 GALNT2 CHST12 DUSP16 HRAS FAU ENOX2 ERN1 HSPA1B GADD45GIP1 ENDOG CLTCL1 FAM117A DOK1 DLGAP5 FAM184A EEA1 KDM3B DCAF1 EHD4 FGFR1OP2 FBXW2 CHPT1 DNAJC1 HEXB EDC3 ERCC6L FGFRL1 ENO3 ECT2 GPR180 EEF2 FAM241A EML4 GRAMD1A SEMA6A GREM1 HADHB EFNB2 IFT27 SCARF2 KLB DENND3 ERCC5 GEMIN4 DNPEP G0S2 HOMER1 DPEP2 FAM76A FOXRED2 EXOG ELMO2 FH FGD2 CUBN EFL1 FASLG ELOF1 SPDYA TMEM176A GALNT11 EPDR1 ME3 GAN E2F5 HDAC3 GRINA FEZ2 FANCI DOCK10 EPB41L2 CLU FBLN2 CYTH4 HSF2 FANCF MRRF MAGOHB MMAB GNPTG DHFR NOD2 ID2 F8A1 GLUD2 HIF1AN CPSF3 HVCN1 GIMAP4 DDX1 PRRG3 FAM117B DCTN1 GBP1 FLNB DYNLL2 FXN NDUFB8 EMC9 HEXIM2 GDAP1 GLIPR2 HELB IGFBP7 GNB5 GPR35 FNDC3B ERMN HLA-E DUSP12 GPR18 FIS1 INPPL1 IGSF8 FAM216A GALNT1 KLC4 GSR FERMT2 GNG8 ESPL1 FBXW8 CLEC7A EFCAB7 GADD45B DHCR7 GPBP1L1 ITGA6 HNRNPD HCN3 FGF9 GYG1 ETFBKMT CCND1 DENND4C GPRASP1 GANAB DDX21 EHHADH GAPVD1 NUDCD1 DNAJC3 EMILIN2 FAM120B EME1 EFR3B IL1RN MND1 ERG28 RBPMS NTRK2 NARS2 DOCK8 IFI6 FAM193A TSLIG3B GPAT4 DCTN5 TCTN2 HLA-DRB1 FAAH EWSR1 FAM204A FEZ1 FGR CLN3 GAR1 GBP2 ECI2 TSLIG3A GLA HEBP1 FAAP24 GRK5 IL11RA FECH GMFG EEPD1 FOXP1 GSN NRIP2 FLOT1 FAAH2 EFNA4 EFTUD2 HKDC1 GNAI2 ERRFI1 SOCS4 FCMR EPHB6 DENND1C EPAS1 GAB3 DNAJA3 DLG3 HTRA2 EFCAB14 FBXO9 IQGAP2 FBXO22 EPS8L1 DYNLRB1 HIVEP3 GNAI3 CHD7 DNMBP ELOVL1 FBXO33 MBOAT7 FOXP3 ECE1 FOXK1 MADCAM1
Column: BLOODA_ADV-2025-015894-mmc3.xlsx-Gene_Sets-Unnamed_49

Genes (686): GPR65 GRHPR FCMR EML5 FECH FAS ERP27 IL18R1 FBXW5 EME1 KDM7A GRAMD2B DGKE PATL2 DNAJB5 FGR GREB1L DMXL2 DDB1 MTMR6 FCGRT DHFR GOSR1 DNAJA1 CD40LG PA2G4 GADD45G KCTD12 SRRM1 FASN CX3CR1 DSE GOLGA7 HAL LSM12 GLRX EIF1B GNAI3 RNF144B GRAMD4 EXOC4 LMNA HIF1A HSPA5 NSUN7 INPP5A ERGIC2 GATB DNAJB2 FOXP3 IL10RB GBF1 GPX7 DYNC1I2 GOT1 GSAP LRRC56 GIMAP1 EIF2B2 KIZ DHX15 FAM169A FXYD5 HTT DTX1 GCN1 INSIG1 DGAT1 FKBP4 DLG5 HSD11B1 DENND1C GMPPB FAM13A GABARAP DUSP16 SORBS3 DYNLT3 HNRNPLL FANCI FOXN3 POFUT4 GEN1 FARP1 IL16 EVI5 EXOC6 HELLS FGD1 CYCS EPN1 FBXL4 EPS15 HEMGN EXOC3 EFNB2 IWS1 GK FOXO4 DNAJC24 GLMN FCGR2B GALNT7 RHD HPS6 IL6ST DPH5 DENND1B IRF7 GATAD1 FES GKAP1 FBXO7 CCND2 ERMN EIF2AK1 LAT HPDL CXCL16 GALNT6 JADE1 HMGN2 EDEM3 GALT ELAVL1 EXOSC5 GAA MRPL50 ERLEC1 MPZL2 EIF1 IGF1R EIF3D FPR1 HRH2 GOSR2 PDE3B EXOSC1 FCN1 GSDMB MIMS2 ERG28 COIL FAAP24 ELOC GABARAPL2 EGR2 EMG1 RHOU MSN EGLN2 EDC3 FUT4 ELOA GATA3 FERMT2 FLT1 GSDMD EVL GLB1 GPI E2F3 DNA2 GAS1 ERO1B ENO3 EPHA1 COPA HPCAL4 EPB42 ETS2 GNB1L CKS1B HLA-DPA1 GRK5 ZNF507 FRMD4A GLE1 ELOVL6 GNPDA1 GAN MCCC1 DENND5A EPB41L5 EP300 FBXO9 FAH FANCL DERL1 ESYT1 FEN1 GLDC GBE1 GCK GPCPD1 EGR3 KLHL6 FLOT2 EPB41L3 DCAF16 EVI2B GEMIN5 FMNL3 HLA-B GSN HERC5 FBXL16 ERCC5 GCSH GNAO1 FNDC3A GK5 EXOSC9 GUSB NIPAL2 FAM185A MCAM TSLIG3C DNAH17 MTMR11 EMC9 NELL2 EDEM2 ENPP2 FGFR1 SETD1B DUSP14 EPHX4 ELL3 ERAL1 PIN4 HDDC2 HDHD5 FBXO4 DOK2 GSTM1 FCGR1A FOS KIFAP3 GTF3C4 FAM32A PLP2 GPATCH4 FKBP2 HAUS4 LOX GOLPH3 GZF1 TCTN3 HINT2 CEP63 CLTCL1 EIF2B5 EIF1AY EVA1B EPHX1 DROSHA PATJ FKTN DDX20 DSN1 HERPUD2 LCK EMD LCP1 FGD3 GTF2E2 HOXB4 TNKS NLRP12 FBXO32 DDB2 PARP9 GNAQ HNRNPAB HES1 EED KXD1 GLMP GLIPR1L2 FCRL1 HEATR1 PCM1 MCL1 DNAJC7 FHIT DYRK2 FCHSD2 ENDOD1 EMP3 FBXO25 DOK1 FH FDPS FAM177A1 FAM184A CMPK1 GLTP GGPS1 FNDC10 FBLN5 DRG1 ITPR3 HAGHL GGA2 HID1 FGF9 LMO7 QTMAN NOP9 CHCHD7 EPDR1 S100Z ETFB GNA15 FNIP2 GBP4 FCHO1 ELL2 CYP20A1 ERCC1 GPAM FAIM DNM1L FTH1 HLA-G EID2 DNAJC10 E2F7 DDX5 IL4R FUCA1 FXYD2 DYRK3 FBXO21 FAM204A ENOX2 PAPSS2 FRAT2 GPR22 DTD2 FTL HDAC4 GPA33 ESD PDE7A EIF3J HLA-DRA DVL1 EEF1E1 GLS TMPRSS13 MADD IFNGR2 ERCC6L FURIN IRF1 IDS EZH2 FUT8 ENG HECA ERLIN1 EMC6 LTB4R2 FOXN2 ECHDC2 GPRIN3 SEC22A DAPK1 GCH1 EIF2B3 CUTC KIF4A ELMOD3 EXOC6B GMIP ELOVL1 ERP29 GXYLT1 EHHADH GEMIN4 HSD17B7 GNL2 IKZF3 FAM234B CREBBP IRS1 HMCES DYM CTSC FAM216A ERI1 GCLC FCER1G EMC2 GIMAP8 GMFG ELMO1 FARSA GTPBP4 EIF4E FILIP1L FGGY DUSP18 FOXK1 ETFRF1 GPC1 KDM2A GSTA4 GALK1 DHX29 GTSE1 DOCK5 FLI1 MEST PARP1 EIF2A FRYL FGL2 FXR2 HYKK G0S2 SRSF2 CLIP2 DPP3 EPAS1 HIC2 ENTPD1 FAM13B GSTO1 FHL2 KDM5D FAM120B GPATCH2 GSTZ1 HSF5 GRHL1 ING1 E4F1 GAS2 FEM1B GTF3C5 SLC67A1 EEA1 CLN5 GNS DUSP5 NASP GADD45A EPB41L2 FASLG ECD CYBB HDAC5 E2F8 FANCM SEPHS2 FRMD8 E2F6 DNAJC1 EHBP1L1 GDPD5 FARP2 IL2RG FAM120A GNGT2 NTHL1 FBLN7 GABBR1 GVQW3 KIAA0825 EXTL3 DYNLL1 GNA11 ESCO2 MCEMP1 ELK3 HIPK2 ERO1A GABARAPL1 SAMD4A EIF3G GPD2 FLNA HAGH FAM209B FAF2 ERMP1 FOXRED1 DDX60 ESPL1 FOSL2 LGALSL MKRN1 HLA-DMB FOSB CISH FCHSD1 GALNT10 GMPR2 FASTKD3 HSP90AB1 HCK HABP4 SDCCAG8 CTSZ PICK1 HYAL3 GTF3C2 FLOT1 FLNB CD3E ETF1 FBXO38 HNRNPH2 FCHO2 MPV17L2 IL12RB2 HDAC2 ECHDC1 EXO1 CCDC15 FRMD6 GNE EEFSEC EOGT DAP3 CPT2 GSR DHRS1 EHD4 DVL2 ERICH1 EIF4E3 GPATCH2L PAG1 GTF2E1 ERBIN ESCO1 FGFR1OP2 DCPS STOX1 HSPA1L MAN2A2 EIF4H GBP2 GOPC S1PR2 GIPC1 GOLGA7B EID3 FAM241A FERMT3 GCNT1 IFNAR1 FAF1 DUSP4 FAM111A GPM6A HNRNPA1 SULT1B1 EIF3B DRC4 KIF3A DENND4A FBXL17 ENTPD6 ELF1 GMNN EXOSC7 EPSTI1 GTF2F1 NFKB2 TSLIG3A IFIH1 FBRS GIMAP5 ENO1 ERRFI1 GPBP1L1 FYN FER GDI2 FPR2 FBXW4 INPP5D MAP3K6 ERBB2 GRAP2 EFHD2 IVD ESF1 FAM78A IFI6 KLHL12 DCAF8 ECH1 SPATA6 EXT1 GTF2H5 HLCS IP6K2 GNPTAB EXD3 DHX34 ENOPH1 DTL DLG3 FRAT1 FBXO45 FOXO3 FOXP1 GEMIN8 HHEX KDELR2 ITGAX DLST EPC1 GCA DHRS7 E2F2 FAM234A GLO1 DFFA ELP3 DTYMK FRMD4B DUSP6 ID1 FKBP1A FAM53A ETV7 FN1 EIF6 FADS1 GGCT ELP1 DVL3 IDH2 EOMES KLB ECT2 GEM FBXO10 GPANK1 HPS1 OSGEPL1 FLVCR1 ETV3 GPR171 GIT1 HDGF DNAJC6 FBXO28 GPR68 GABPA DENND2D LIN9 EAF2 IL10RA FAM168B FAM91A1 DNMT1 CTSA MSL3 CNNM4 FAM174A HPGD FAM219B RHBDF2 DOCK9 IKBKB DPYD IL13RA1 DUSP7 EMSY FAM174B DOCK3 GHITM HS6ST1 EIF5A2 FLT3LG EIF2AK2 DERA EMC8
Column: BLOODA_ADV-2025-015894-mmc3.xlsx-Gene_Sets-Unnamed_50

Paper: PMC12305223 (part 7 of 27)
